Source: Rummagene, which extracts columns of genes from supplementary tables. Genes are given as human symbols even where the study used another organism, and not in the table's order.

Genes (662): ANXA5, USP14, RAB21, GNA11, ATG3, B4GAT1, KIF20A, KIAA0319L, ATP6V1G1, HSPA12A, RPS14, MPDZ, EIF3B, RUVBL2, RAB6C, LLGL2, CCT5, NHERF1, MAN1A1, ITGB1BP1, PI4K2A, RAB14, SNX6, PIP4K2C, BSG, GOLM1, DLG1, RAB12, SEC11A, CYB5R3, CR2, TCP1, SPN, AP3B1, PLS1, RAB29, P4HB, SERBP1, HSPA5, CLIC1, RPS19, TRAPPC6B, ERGIC3, PPP1R7, EFR3A, RPS26, STX4, RPL3, APMAP, DCTN1, RHOF, CACNA2D1, RPS17, RAB11FIP5, CDH2, TRAPPC6A, TRAPPC3, GNAI3, ANKFY1, FAM3C, CHMP6, ERLIN2, PAICS, COPB1, CTDSPL, ST13, SH3GL1, PDIA3, GAPVD1, NUDT3, RHOG, CLIP1, CLASP1, ALDH3A2, FGFR2, TNPO1, MYDGF, SCAMP3, SNX4, RAP1GDS1, RPS20, TRAPPC12, RAP2B, PDIA6, ATP6V1B2, MITD1, CD58, ABCC1, DNAJC7, ENOPH1, MYO5A, DCTN2, CEP131, CD46, CNTN1, TARS1, BET1, WARS1, SRP9, UGGT1, CHMP4A, RPS10, DDX3X, PRSS3, COG5, RAP2A, ATG5, RPS4X, IQGAP1, TBC1D10B, GGA1, AP4S1, RPS5, SNAP23, PLCB1, STX5, GNAQ, NAPB, DNAJC11, SRP14, CTNNA1, GOLT1B, COG2, VPS29, COPG1, RPS15A, RAB11FIP1, PALM, GOLGA7, AKR1A1, EHD3, VIPAS39, GNAI1, TBC1D4, PGRMC1, RAB3IP, PLAA, EEF1A1, GNG12, HEBP1, PTPRG, SRI, ABI1, EIF5A, CLIC4, GOLIM4, AP1G2, RPL4, VAPB, TOMM70, PFKM, EHD2, COPB2, GLIPR2, TRAPPC4, PLOD3, B4GALT3, HUWE1, VAMP7, MTSS1, NAA50, PSMD2, SEMA3C, BOLA2, STX8, BTN2A1, RPSA, TRAPPC8, FCGRT, AP1B1, YWHAE, BECN1, KRT2, RAB9A, ITM2C, VPS53, PPP1CA, SNF8, RPS28, SH3GL3, APOB, COPA, SLC44A2, HSP90AB1, RPL10A, ECPAS, CCT4, SOD1, RPL23A, PEF1, MSN, RPS7, DPY30, ATG7, CDC37, LMAN2L, UEVLD, ZW10, AP1M1, PSMD8, RPS27A, ERP44, ENPEP, PRDX4, STX7, NDRG1, LLGL1, MOGS, KPLCE, KIRREL1, GOLGA1, PDCD10, TMSB4X, INPP5B, PABPC1, VAPA, RBSN, AARS1, ATP1A1, STON2, STAM, SNX2, FAT1, USO1, EIF6, DNM1L, PRDX1, ENO3, RFTN1, ACTR1B, SNX33, DTNBP1, CTNND1, KPNB1, CCNY, LMAN2, RGS19, BICD2, GNA13, GBF1, STX6, MGAT1, OLA1, SNX9, EXOC5, TPST2, GFPT1, AP3M1, HSP90B1, DPYSL2, COPG2, RALA, CYFIP1, ANP32E, MYH9, SEC23A, PCBP2, MYO1E, ATP6V1A, PLXNB2, FAM171A1, COL18A1, OCRL, IARS1, STOM, SRGAP2, EIF3H, PRKAA1, PIP5K1A, RHOT2, AHCY, SCP2, HSPH1, RACK1, COPS4, TMEM109, GGA3, MON2, VAMP3, TMED9, LIN7A, ARF6, SLC22A5, PLXNA1, SLC12A2, PTPN1, RAB11FIP2, MTHFD1, FIBP, CPNE3, PTP4A1, SH3GL2, BRK1, CCT3, SND1, LRP4, CCT8, SPAG9, RPLP2, RTN4RL2, ARFGAP1, ERGIC2, CAB39, TIMP3, SCFD1, ATP6V0A2, SYAP1, CPD, AK2, GALNT2, BICD1, HSPA4, SLC44A1, APOC3, ZDHHC13, PI4KA, UFM1, SERPINB1, PDIA4, ENPP4, CDC42BPA, PRXL2B, TLN1, RDX, DYNC1H1, SEC22B, SH3BGRL3, BCAM, SSR4, PLIN3, SDK1, STK26, CHMP4C, S100A14, COL12A1, TMC6, RPL7, ARFGEF1, CIB1, RPL26, VPS50, RPL31, NUCB2, CCT2, PIP5K1C, TMEM33, ARL15, KIFAP3, ATP1A2, HINT3, ATP6V1H, ITGAM, CAPZB, EGFR, DYNC2H1, RAB1A, RPS9, ARFGAP2, MICAL3, TYK2, MARK3, NAP1L1, STAU1, SNX30, ARF1, ITGB5, GNG7, ANK1, DPYSL3, TRAPPC1, RPL5, PIK3C3, VPS37C, CSNK2B, EXOC2, AP1AR, ARRB2, PA2G4, EXOC3, DYNC1I2, RP2, RNF149, RPL24, CHMP5, RALB, RPL30, SLC16A1, FXR2, TXNDC5, NIBAN2, ST3GAL4, RARS1, STK11, TOLLIP, FASN, RPS3A, RAB10, AP1S1, EIF2S1, SAR1A, NIBAN1, CACYBP, RPS11, TMEM205, BET1L, ANXA4, YWHAH, VPS51, VPS35, RPS3, GOLGA2, MFGE8, PUM1, ITGA4, ATP2B1, PPP2R1A, VPS36, CHMP2A, DDAH2, CNP, SNX27, ATG4C, ABCC4, RPS13, DBNL, YIPF3, STX2, WASHC4, STX10, RPL12, YES1, ITGA1, HYOU1, NAPG, AP3S1, DARS1, BGN, HAGH, WASHC2C, IFNGR1, YWHAG, DSC1, FLG2, PRKACA, DSC2, ERC1, SMC2, RIPOR1, EIF2S3, PTPRJ, ATP6V1E1, GANAB, HRAS, FKBP2, PLOD1, NUCB1, GOPC, ARFGEF2, CYTH1, GNAZ, RAB2B, RPS25, INSR, LMAN1, RPS29, WASHC5, ARL1, RPL11, MYH10, CYB5A, PALS1, VTA1, RAB18, TRAPPC5, RRM1, RACGAP1, SNTB2, EIF4A1, CPNE2, AP1G1, CPNE1, NEDD8, NANS, EBAG9, APBA2, SNX18, HOOK3, EFNB1, MTCH2, ACAT2, TOM1, LCN1, VTI1B, APP, P3H1, PIK3R4, ALDOC, STX12, TGFB1, RAB6A, KPRP, CHMP4B, HBS1L, CANX, RABAC1, VWA1, LRBA, UTRN, BCAP31, VPS26A, RAB27B, SRPRA, VPS33B, CTNNB1, ACACA, FGFR1, SH3BP4, ATP6V1D, STXBP2, GEMIN4, LRP6, EXOC7, EIF3I, TUBB2A, TSG101, PROCR, KIF5B, MYO1B, TXLNA, EPHB4, COPZ1, CALM1, ACSL4, TSPAN15, SQSTM1, TBC1D15, ERBB2, TRMT112, RPLP0, EEF2, EIF3K, PTPRA, SFT2D3, EPB41L2, LIN7C, PKN1, CDK16, GABARAPL2, TEX264, MYO1D, CARMIL1, UBQLN1, RPS16, FKBP4, PRKD1, CLINT1, RPS18, CSNK1D, GPC4, MAL2, CLCN5, ARHGAP1, PTTG1IP, STXBP1, BASP1, RAB33B, STXBP6, TAX1BP3, BPNT1, SCYL2, VTI1A, PLCD1, TAX1BP1, CTDSP1, PHLDA3, ARCN1, WWP1, ATG14, VPS54, CAD, GOLPH3, SCAMP1, AKTIP, COPE, KCTD12, RPL22, VIM, TEPSIN, MAN1B1, EDIL3, RPL28, NRP1, GNAS, GPX4, FKBP15, PSMD3, GOSR1, ADA, AP3D1, ERGIC1, RAB6B, MAT2B, SMPDL3B, SCYL1, NBR1, CYRIB, GART, IQCB1, CALU, TRAPPC11, AIMP1, NARS1, MYO1C, ATP6V1F, ATP9A, NBEAL2, RAB23, EXOC1, AP1S2, ITGB1, SCRIB, APLP2, RUVBL1, IMPDH2, RPN1, ACLY, ESYT2, RPL14, PI4KB, EDF1, RAB3GAP1, CXADR, WDR1, SLC26A2, ACTR1A, CCT6A, TMT1A, EIF3E, NCKAP1, TFRC, DNASE1L1, PPP1CB, RAB27A, TMED10, LYN, IST1, ITGAV, FSCN1, TRAPPC2L, UBE2N, PTPRC, TM9SF2, PPIB, C2CD5, VPS4A, PRKAG1, RAB1B, ANO6, CDC42BPB, TUBB, NCAM1, RPL23
Column: pnas.2211281120.sd06.xlsx-shorlisted-PG_Genes

Paper: PMC10451551
